Gene lists read by software from the paper's tables and supplementary files (Rummagene). Names were converted to human gene symbols, whatever the organism studied; row order is not kept.

Genes (1779): AHI1, PIGG, SMOC2, DMD, DGKK, NTN1, PSMB2, ADHFE1, DKK4, SANBR, RNF167, PPP2R3A, VPS37D, ARHGEF26, CARS2, EGFL6, HHIPL2, IL11RA, CCDC198, PPIE, OBSL1, CUL7, NDUFA8, PTGFR, SEMA3E, KCTD8, TRAPPC3L, ZNF354B, CEP57, VAV3, RTRAF, RIT1, ODF2L, HSDL1, GPATCH2, PCNX2, OCSTAMP, MAP3K2, SLIT3, CRPPA, DNAH5, RDX, TMEM132B, TTC16, LSM5, ATP2A3, DFFA, KIF26B, CKAP5, CATSPERB, HOATZ, CCR7, ZMAT4, VSIG4, TINAG, UTP18, MEIS1, ZW10, MAGOHB, KATNAL1, NPAS3, GAPDHS, SMN1, P4HA3, FRYL, SDHB, DUSP18, CDH9, STARD6, RPL21, HCK, TMEM47, KIAA1755, MED27, TNIP3, CDK8, EML6, KIF6, PLK1, ADGB, NDST3, NRIP2, H2BC15, PARD3B, EFNB1, BCOR, KCNK17, AMOTL1, SLC7A3, EIF1, RNH1, RPGRIP1, NOL6, VPS8, CHD8, SLITRK6, SLC44A1, CALU, ENPP2, CUL4A, PDCL2, HCRTR2, PRKCE, N4BP2L1, MSL2, RNF145, OTULINL, DNHD1, THUMPD3, GNPTAB, EIF4E1B, EPB41L2, RPE, B4GALT7, NAALADL2, PRDM5, TMC6, CDH12, GCNT1, TMEM266, HSCB, SCIN, EYA1, FEM1A, FAM162A, MATN4, HSPA5, MAST4, IFT57, DPP9, FBXW2, CLDN3, GSKIP, SHF, ATP6AP2, NTRK2, CYB561D2, P2RX7, USP25, SYNGR2, LRP1B, POC1A, ATP8B4, LRRN2, SHPRH, CORO7, CFAP276, TMEM150C, SOCS5, CPS1, CACHD1, LIX1, PCCA, ZNF382, IMP3, TGM7, PDSS1, GPR50, ARL6IP5, LRP4, NID1, DAAM1, PAQR9, PLCH1, TESC, ABTB3, TMEM158, RPL34, ACVR1C, GARIN4, NDUFAB1, ABCB4, DZIP1, DYM, TBC1D30, MCUR1, LSM12, TRAF7, MACROD1, PLPP6, VLDLR, INVS, SLC25A13, TMEM255A, BBX, SERF1A, WDR1, SRGAP1, RNF168, LRCH1, ZMPSTE24, CSTA, CD177, BRWD3, TACO1, TMF1, PDE4DIP, HSDL2, RAP1B, RNF11, FRA10AC1, ZMYM4, RNF169, CLDN4, PICALM, TMEM39A, DMBT1, RPP25L, SLC1A4, SYNRG, CAMKMT, ABCA1, BOLA1, PTRH1, QKI, NEK7, TIMM13, STAG1, ADGRF4, CALN1, OSTC, B3GLCT, PEX14, ZBTB33, TP53BP1, CLPTM1, NDFIP2, MCC, DNA2, ZFC3H1, MED31, MLYCD, TNPO1, GABRA5, SUSD1, ARMC2, IDH1, FER, SOCS1, ZNF521, PACS1, CATSPERE, PPP1R2, TTC29, IFI44, EPHA3, GSG1L2, BAZ1A, HMGCLL1, HOXB7, IST1, DROSHA, FLI1, CCSER1, COL18A1, GRM1, RFX1, IP6K1, ZZZ3, PI15, CPVL, QPRT, FOXC2, RNF31, CDCA7L, SLC25A11, ADCYAP1R1, MCTP1, APOC2, FCRL5, SLC2A9, SRGAP3, FAR2, LAMB1, PTPRN2, PIK3CG, VPS13D, MYO10, TMEM163, HS1BP3, SPG7, DYNC2H1, LRRC56, MRPL42, ELMO2, MYB, DBN1, PCDH11X, BIRC5, RAB3GAP1, KRT20, NCDN, TPX2, TRAT1, ZC3H7A, TRIM55, ZNF79, FAM193B, VDAC3, WFDC13, AIG1, RXFP4, NLRX1, H2AC11, APBB1IP, CDC27, TBC1D15, CDC20, PIK3C3, OGA, PLG, RPL28, SIRT1, MRPL30, MEA1, DIP2C, TOX3, TAS1R3, MYBL2, CSF1, CRH, PUM3, RTN4, CR1, BCAS3, BANP, CLCN5, CNTNAP2, DRC12, MYO18A, TACR3, MCCD1, CAVIN3, KCTD15, ALAS1, SLC2A4RG, TGIF2, XCR1, NWD2, LHFPL6, WNT7A, DESI2, POLR3A, PCID2, PSD4, SPEF2, ACYP1, SMAD2, KHDRBS2, COL28A1, BPNT2, HMG20A, TM9SF4, RAB3C, PTPRM, ODF1, ERI3, RPL9, MCOLN3, MSR1, MAP7, CAPNS1, SSX4, TNRC6C, FCMR, CRAMP1, PKHD1, ABI3BP, PPARG, RAG1, MAGEB16, CXCR3, CNPPD1, CD99L2, ZRANB3, CIMAP1C, ACOX3, AVPR2, TM9SF1, KIAA0753, SEC61B, NALCN, MYO16, MPPED1, HS6ST1, ATP4B, TEX10, GRK6, SELP, H2AC21, ACP6, DDHD1, U2SURP, PTPN22, NPFFR2, HECA, CERKL, ZDHHC21, NUP205, ST3GAL5, VGLL4, MIX23, CD34, P2RY6, ELP2, MACROD2, ZNF496, FXYD6, SPN, TLL2, PAMR1, WDR93, CSMD1, N4BP2L2, NTRK1, ZSCAN30, RFX2, BMPER, OTOL1, DAPK1, BLTP3B, DPYSL2, CBR1, FSD1, CLEC9A, PDE4B, CLNS1A, NDUFAF5, BANK1, TIMM22, RFK, HTT, KALRN, ANKS1B, DCLK1, SRPX, HES6, PIKFYVE, DHX36, NCKAP5, PARVB, LACTB2, ATF3, GRXCR1, ZNF624, PLCB4, STAB2, SEC14L1, PLEKHA8, MRPS12, COQ8A, CDK19, KCNE3, JPT2, HSD17B4, FANCD2OS, DAB1, EXOC4, SETDB1, ACBD6, STIM1, TSC1, ADCY8, AQP3, KCNK16, GBA3, SUCLG1, GCNA, SLC25A5, ARHGEF9, FOXN3, ARHGEF12, PDLIM5, DSG2, ABCC4, FGFR4, REPS2, CUBN, STT3A, SOBP, SEC62, SLPI, GAREM1, DYNAP, RRM1, ESF1, RGS7, PLEKHG1, UGT3A1, CYP2C18, SIL1, VRK2, NALF1, ACTN1, HNRNPK, EIF2A, NOL9, FUT3, ARHGEF28, TRIM68, SF3B4, TACR1, WFDC11, EFCAB7, ASPM, PRKACB, ACAP3, GOLM2, PIGR, RBFOX2, FOXL1, CTBS, TMEM120B, WASF3, CD47, BDP1, UST, ACSL4, MCU, PALB2, SIAH1, CASK, FDX1, KHDC4, PTDSS2, MYDGF, RPRD2, FANCL, ARB2A, CCDC59, SIGMAR1, GIT2, KLF15, ASB12, CALHM6, NFKBIL1, DAAM2, TTLL5, NOX4, SARS2, TRAM1L1, PLA2G4A, TMEM255B, CD101, ABCB9, ELOVL1, HDAC5, LBP, SLC38A2, IL1R2, C1QL4, DEPDC5, MAPK8IP3, PIK3C2G, FGF7, CLEC1A, GTF2B, BACE2, ARHGEF11, PPP2CA, SERGEF, CCDC62, GRIA3, KCND3, FBN1, ELAPOR1, FBXW7, B9D1, PPP6R3, TIPE3, PHF20L1, CYP20A1, FAM91A1, ZDHHC6, POM121C, MYO7A, HIP1R, MANEA, GZF1, SIM1, TXNDC17, CORIN, CFC1, ITPR2, HTR2A, G0S2, FTL, RPL10, RBM24, NRTN, RPLP1, GRK1, PREP, TBCK, TMEM147, GSS, TNR, SNX5, SH3GLB1, RGS22, NXN, HAPLN1, ANO5, XAF1, MTMR2, ZBTB41, TRIM5, IL17C, CYP24A1, RBPJ, H2BC21, OVCH1, OR2T2, ZCRB1, OR7D2, F11R, FAM168B, MAP10, MEDAG, RPS6KB1, CSTPP1, SOX2, ARHGEF7, SEC23A, PEX11A, WWOX, POLK, PAPPA2, ERBB4, DCAF12, OR52I1, FHOD3, DOK6, ADAT2, UBA7, IDE, PWWP3B, CFAP157, CYP1A1, DUOXA1, SETD4, PID1, SLC45A4, LMNB2, NR6A1, CD180, ENO3, RNF19A, ADAM7, GMPR2, PARD3, NOP14, PRKAR1B, STYK1, MAPK12, AREL1, NOTCH2, CDKAL1, CRYBG3, PPP1R3A, RECQL, PPP2R3C, PACSIN1, NBEAL1, ZNF827, LRP5, DHX38, SH2D4A, MARCHF4, PSAT1, AAMDC, RHCG, EFCAB9, PSD3, TRAM1, SGPP2, RELN, UBE2S, DUT, DNAI1, BCAM, SMG1, GYPC, SPRED2, ZNF835, RELL1, FBXW11, HES2, TFAP2B, SSX2IP, XKR4, NCAPH2, CA5A, CLRN3, ZNF81, ZNF41, SLC6A14, ARHGAP10, KIF18B, SPATA17, HDAC10, TIAM2, PTH2R, HERPUD2, SH3BP2, NFATC2, SLC61A1, PSTPIP1, SLC46A3, SNCB, RPS24, SDR39U1, BLM, TAFA4, FAM209A, PATJ, TMPRSS2, RPL7A, SH3GL1, CLCN4, DSE, SLC13A3, LYG2, BTAF1, EIF4B, TIMCC, GJA8, TK1, BDH2, SEC24B, UBR3, AMD1, PFDN5, ABHD17C, GPC4, CTNNA2, TMEM198, OR2M5, TPO, PFN1, KIZ, GCFC2, MAP4, DEMA1, SOX14, H1-5, ARHGEF2, STK10, HOXD10, WWP1, GABRR3, TMEM132D, NAIP, OSBPL8, F9, GRIP2, GPC6, HCN1, ADSS2, MGAT5, SETMAR, ASB11, SYTL5, PXDC1, RPGR, ZCCHC14, PSD2, MBNL3, PRDM1, QRFPR, ARNT, NFASC, RUNDC3A, ABL2, FSIP2, ZNF821, INKA1, SEPSECS, DIS3, TLL1, DNAH6, FGD1, FERMT2, HECW2, SIGLECL1, NTRK3, PTPRQ, ACAP1, CSPG4, PHTF2, CCKBR, TMEFF2, GLUD1, RHOH, FAT3, AAGAB, FTH1, MBNL1, CNTNAP5, SORL1, CCDC136, SEL1L2, CACNA2D3, BRCA2, SMIM8, SCML2, C17orf58, AGO3, UNC80, MOCOS, ATMIN, H2AC7, ARID1B, HRK, TRPS1, RPL13, MAP3K19, TEAD1, CHRD, RBL1, TTLL9, EIF2S3, HTRA4, TIPE1, ALG2, PCSK5, DOCK11, PRKD1, GCSH, FRRS1, LGMN, GLI3, TFCP2L1, ALK, TGS1, TMED9, SLC25A40, VILL, SGSH, NKAP, PLAAT5, ITPK1, CYP7B1, YOD1, CHGA, SLITRK2, FAM13A, SNTB1, SYNDIG1, APOC4, AP4B1, GBP1, FYCO1, ETV6, LBR, CRIP3, TROAP, CEP68, NBAS, KRT28, DDX41, LIPC, KLF12, EVL, PPP6R2, ZNF567, BEGAIN, TJP1, OPN1SW, LGALS12, KLHL3, SI, RNF114, SEPTIN1, NELL1, CNFN, PNPLA4, TMEM74, FSTL4, FAIM2, ANKRD11, SYT6, CWC22, RBFOX1, EEA1, ADAMTS19, LRSAM1, STOM, BMPR1A, GLRA2, UGGT1, SEMA3D, INHA, AASS, C1orf116, KCNU1, AKAP7, TMED10, TTC6, ADAMTSL3, PYROXD1, PPME1, TRAM2, HMMR, HIPK3, FKBP4, ARHGAP4, MET, TMEM221, ITGB3, ADCK2, IL1RN, HNRNPA1, MBD5, ROBO2, BASP1, LMF1, PROX1, ELF4, KIF27, TXNDC11, ASAH2, MATN2, ANKRD12, THUMPD1, ITPRID2, BCO2, DYDC1, OSER1, USPL1, PRL, DNAJC13, MAN2A2, CREG1, KCNK2, PRDM6, SLCO1B3, MITF, CYB5R4, WWC1, GLIS2, HRH4, MYO5A, PTPRE, ZC2HC1C, B3GALT9, MED13, MEGF9, PFKFB2, SCARB1, DENND5B, GSN, PRKN, DCTN3, VPS13C, SPOPL, SLC68A1, DSG3, SLC9B2, ESPN, ID4, DNM2, GPR12, CR2, SLC13A5, KHNYN, TMEM178B, NFKBIA, CFAP221, DKK2, COL21A1, NLN, LRATD1, ITLN1, ANO10, PDCD1LG2, SORCS1, HS2ST1, VPS37B, HFM1, ASB18, GUCY1A2, EFHC1, RIMBP2, SDCCAG8, NMNAT2, EI24, TSLIG3A, CEP164, KLHDC3, SMYD3, F10, GATA3, FANCD2, ZNF461, PPP2R5D, RIPK2, DCC, DHX30, WDR75, PTPN4, INTS11, EFCAB13, KAZN, ARMH1, LRRK1, CHN2, EYA2, LHFPL3, GGCT, KLHL29, RNF125, BCL10, LONP2, HK3, ERG, LYSMD3, FAM13C, MAP3K8, FKBP14, GTSF1L, KCNJ6, ALPK3, ENPEP, TNFRSF1B, TRIM3, ABRA, TDRD1, OR4D9, GRID1, DGKB, PALS2, ATP6V1G2, COA4, ANAPC10, RNFT1, IRF7, OTUD4, GARIN1B, SGIP1, INTS13, CACNB4, MUC16, WSCD2, CDH8, KDM1B, PTBP3, USP34, ELP1, CDHR1, FAM171A1, ZNF592, NAF1, ZGPAT, LRRC3B, TRPC6, ZNF397, ZBTB43, PDYN, COL22A1, SNX33, GNAO1, DMTF1, GRSF1, USH2A, CLYBL, IFI44L, SHISA2, ANKEF1, COTL1, SPDEF, NSMCE4A, CFAP100, PDZRN4, TGIF2LX, TCEAL4, ERN2, BPTF, PRORP, SPATA7, CRMP1, NOL4, NTNG1, GDPD4, KIF25, SCRN1, AGBL1, PEX3, NHSL1, CACNA1D, IQGAP2, ZNF48, SLC5A12, WDR77, RAP2A, SBSN, PTCH1, MBTPS1, FGFR1OP2, MORN5, LRFN3, RIOK2, CREB5, ERP44, GAA, CHTF18, CARD19, HTR7, MRPL9, RIOX2, EPHA1, ANKRD34B, ARHGAP31, SAMD13, MTPAP, TOX, CLK3, BBS9, CAMK4, EIF2B2, LRIG2, TESK2, EEF1AKMT4, THPO, FBXL17, TMEM115, ARHGAP5, C8orf34, WFDC10A, IL24, PPHLN1, TCF4, ZNF146, NHLRC2, NT5DC1, OPRK1, UBA3, GARIN1A, MRPL2, MPL, PHGDH, GALNTL6, PBLD, CA8, LRRCC1, OR7C1, YBX2, SDHAF1, PPP1R12A, INTS14, SDHAF4, STX17, MVD, TTC39B, ZIC3, CDR2, CEP192, XYLT1, MRC2, PAAF1, JPH2, BICC1, ENKUR, WDR59, SSH1, DYDC2, CDK5RAP2, MAPK9, HDDC3, GALK2, SNX31, UBXN2B, STIP1, TIGIT, TUB, HNF4A, POLR1A, IGF1, AFAP1L2, SUCLG2, ARL5A, MTMR6, DEGS2, CDHR5, INTS4, DUOX1, ANGPT1, TMEM132C, ELMOD1, ITGA4, SPATA2, ZNF148, ATG10, KCNQ3, TMEM71, OR10G4, ZNF469, OR52B6, MYG1, SLC1A1, RYR2, CD40, GJD3, TTC28, CTAGE6, TENM1, RIN3, LAMA2, MAD2L1, C8B, MFAP4, ATP4A, SYT13, MTURN, PRKG2, UBTD2, EEF1A1, TMEM248, ZNF184, SLC25A43, CAPN8, RMI1, FMN2, AK3, SH3KBP1, FSCB, PRICKLE2, FSD1L, HEPHL1, AHCYL2, TRPM3, ZNF350, CTNNAL1, MRPL15, TICAM1, RANBP3, CPTP, MTBP, CALR, SPDYC, DOK3, SLC13A4, DPYD, NDUFB2, TCF21, ABCG4, UTRN, NCOA2, CCDC148, YRDC, PREX1, KIF13B, SUCLA2, TMEM267, AXIN2, TADA1, SCEL, PLCE1, P2RY2, NRK, DENND2B, PRPH, VCAN, OSGIN1, LIFR, TOR2A, TRHR, DLC1, GARS1, RUNX2, TCEANC, KDM4B, CDHR3, MARK1, ITGB8, TEX36, ENDOD1, TENM3, SHROOM4, OVCH2, SLC22A7, AGPAT4, PLEKHA2, ZFX, EPB41L5, ABITRAM, ZFYVE16, KIAA0825, HIP1, SLC7A13, ACSBG1, HPX, CBX5, RDH13, CHAC2, DOCK2, STXBP5, KIAA1217, IL1RAPL1, MTMR11, TM2D2, CLDN10, ZC3H18, MMAB, CCSER2, DDX18, RABEPK, SV2A, VTI1A, CDCP2, PTPN14, MIGA1, MYH13, POC1B, ERC2, WFDC1, CATSPER3, ZNF618, KANSL1L, ICA1, PDZK1, NEB, GPR176, IKZF2, IQCH, ARSJ, ZFP62, ZNF366, TRAPPC2L, DIPK2B, ZNF256, TNFSF13B, ZNF503, FREM1, SLCO2B1, CHMP4A, MDH1, SH2D3C, PLXNC1, SPATA1, LMO1, VWA2, RB1, RASGEF1C, ASXL2, CYBB, FGGY, CHEK2, DSG1, FRMD1, SCT, TMEM116, TENM4, IMMP1L, NAA10, GRIK3, HS6ST2, SPIDR, ADAM18, MOCS1, TM2D3, MYZAP, GNPDA1, CTNNB1, SNTG1, MOS, ADD3, TXNL4B, KRT10, DAW1, CCDC152, PABPC5, BEND2, SORCS3, LMTK3, FIGLA, KLC4, MRPL48, DACH1, LRRC43, PTGFRN, FRMD5, CDH2, BUD23, PMFBP1, DCAF15, AK7, VPS13B, DAO, NR5A1, OPA1, CLEC2B, RGS3, COX7A1, ABCC11, STAMBPL1, NAV2, WDR7, PLCB1, KRT26, MBIP, KDM6A, RNF216, DCTPP1, ZNF518A, AUTS2, MAGI3, AHCY, KIF2A, SLC22A3, CYB5R5, PRPF3, ITIH5, LDHA, CYP4F2, ANO3, IRAG1, PDE6C, FRY, GBX2, ELP4, AOPEP, SPAG16, ITGA2, SPPL2A, SLC25A39, SND1, COL4A6, KDM5C, ALMS1, PHETA1, CCNE1, MYH8, CYLD, PIK3AP1, MACF1, AFMID, HELLS, TIE1, PIGA, DCLRE1B, POLB, RRP8, SYT1, COMMD6, ISX, ITGBL1, OR51L1, PRKG1, MPPED2, ZNF608, MINAR1, TRIT1, ARL2BP, SMYD2, LRFN1, DNAJC30, TMEM190, FBP2, C16orf54, ITGB3BP, HDGFL3, SENP7, RAB18, KIF14, OXR1, ATP8A2, VRK1, LTBP1, HOXB5, CYB5B, MINDY2, CHRNA3, KIF5C, COBLL1, PIGN, TNFRSF21, TACC1, ZNF157, ADAMTS17, HHAT, P2RX1, GFAP, ADCY2, PARP14, EVC, SPAG9, MYO5C, OR2L2, TAF5L, PIPOX, GK, ARHGAP15, SNX19, MXRA8, SMARCA2, SBDS, MEGF6, SH2D2A, ATP6V1E2, GSDME, REC8, MCF2L2, ARHGEF17, SPATS2, TSSK4, ATXN10, TFB2M, LRIT2, DDX39B, WBP4, FAM169A, POGLUT1, TMEM68, HEPH, ZNF438, GMFG, UBAP1, DDIAS, TTF2, SLC9A9, GOLT1B, SALL1, ARID5B, IPO4, DENND1A, METTL27, LURAP1L, MAP3K3, RAE1, KLF7, DUS3L, SELENOT, NAPB, MAD1L1, GRM8, ARHGAP30, RHBDD1, GRN, MVB12A, MAX, PITX1, ELF1, APOE, CARD14, PAWR, LSM8, MTDH, GUCY2F, RAB28, PTPRK, ZC3H15, NAXD, BTBD9, DSCAML1, MROH7, BCAS1, PEAR1, MVK, MAP1A, TSNAX, TSPAN17, NGEF, TAF1, SLC5A8, AGMO, HERC2, PANX1, ITGA8, KCNQ5, SULF1, CEP152, MICAL3, PHRF1, DENND3, ZFPM1, MTUS1, SLC2A4, FA2H, NEK9, MARCHF10, MTFR1, RPL7, PGBD2, KCNJ8, ATOSB, ATP7B, RBBP6, MTMR1, PLD5, CDH13, VWA5B2, PRR22, MCF2, DCTN5, SLC43A1, KCNMB2, CENPN, F5, GRIN3A, BORA, ESPL1, EEIG2, RPL5, HOXD11, ADGRV1, TRPM7, VSIG10L, PPA1, LAMC2, SLC24A4, ZFP42, AGO4, RAB26, COMMD1, POMK, PTPRS, CDC37L1, FAM227B, RAD23B, MITD1, CYP1A2, TOP2A, TRIM58, ADAMTS9, PTCD3, CACNA2D2, IKZF5, KCNH1, MYL11, ARHGAP24, LAMB3, NXF3, ALG3, CDC42BPA, CACNB2, GRIA2, PDE7A, SUGT1, RCOR1, MLIP, PEAK1, FBRSL1, CEP162, ARRB1, DNAH11, DARS1, KCNK9, GATA5, IL12RB1, CTH, CASZ1, C1QL1, POGLUT2, TNFSF11, PRCP, FARSA, PUSL1, RXFP2, PDE7B, EDA, PLAG1, RGR, INPP5F, ACYP2, MAPRE2, CHRNA9, BCL2L1, NAPSA, KYNU, SPATA6L, LGR5, CCDC197, B3GNT4, PLAT, SAAL1, KMT5B, ISL2, TMPRSS9, CCNG2, ABR, ZNF317, LTBP2, NDUFV2, LIPE, TARS3, LMX1A, DYRK1A, ACADSB, MAT1A, TMEM72, G6PC3, TOR3A, RSU1, MED12L, WDR76, KCNC2, FARSB, TMEM244, FARP1, YBX1, THNSL1, CDKN2B, NTPCR, STAP2, NXT1, BCL2L13, PLEKHG7, STX1A, LYSMD4, ATP6V0D2, PRKCA, KRT12, MAGEB10, HOXB4, CDHR4, MSRA, MMP3, ENOX1, KIF1B, SAMD4A, COG6, LCORL, TOPBP1, NEDD4L, NRG2, CLEC4F, MCCC1, METTL25, MYH7B, SLC44A5, CERT1, CAMTA2, CXorf38, ZNF346, DIAPH2, INCA1, TCF7L2, GLP2R, PSMD5, PLEKHG5, UBQLN1, REXO5, FANCC, C14orf132, GRM7, C2CD3, CELF2, MCOLN2, MAPK6, RAG2, DNAI3, HTR1A, LNPEP, DCDC1, MGME1, ADAR, IL36G, SLC2A12, COL8A1, TUBGCP6, INSRR, MEF2C, PER2, BEST4, RARA, KIF2C, CTNNA1, BEST3, AMMECR1L, ZNF565, OSBP, HNRNPH3, TNS4, ERCC5, RALYL, CNTNAP4, CMAS, KMT2C
Column: 12864_2025_11541_MOESM1_ESM.xlsx-Supplementary_Table_S13-Unnamed_4

Genes (1660): GRIN3A, KIAA1217, CDIN1, FOLR2, SLC14A2, ITGA2, CLDN8, NPHP3, CPXM2, DLGAP2, DISP3, CEP164, KCNRG, TTC12, ITGB3BP, PRMT2, LGR5, MAP1LC3C, CGNL1, OR2D2, LRRC31, ITPRID2, ZSCAN26, GOT1, SLC5A9, LRRC2, MAOB, PPIP5K1, CPSF4, EIF3G, ANPEP, TSNAX, TRIM5, TANC2, KIF13B, ACP1, SLC44A1, PEAR1, ADRB3, TKT, TGM5, STX17, DNAJA1, IQCH, AXDND1, CIDEC, CR2, GUCY1A1, FAM135A, CCDC167, SLC2A11, HSPA1B, GRIK3, SCRN1, MYO5A, SCP2D1, SMG5, COL6A5, IL12A, GSTT1, OR7D2, PRR32, MGME1, GBP1, MAGEB10, TUB, ABCG2, PHF13, CPVL, HAPSTR1, CA5A, FSD1L, PDE4B, CDH2, TSC22D3, ATP2C2, FNDC3B, SLC46A3, IRF7, SPRYD7, SGMS2, HSPA1L, FCMR, BCL11B, PSMB3, CLK4, IMMP1L, MFNG, KLRD1, IQCJ-SCHIP1, CIMAP1C, NDST2, PXDC1, CAVIN3, CNGA2, ASAH2, HPN, SMYD3, RTP3, TCF7L2, GPAM, MFSD1, OR10G7, TPRG1, ANTXRL, SLC1A4, ZNF214, STARD3NL, SEMA3D, WDFY3, PDLIM5, ATIC, MMP27, KCNU1, PRDM5, RMDN2, NAIP, LMF1, FER, ERBIN, TIPIN, RNF11, ALDH3A1, ABCD4, NSMCE4A, LEMD3, TMEM260, CNTNAP2, KCNJ6, RBM14, ITM2B, MRPL42, BLTP3A, HOXA1, TPP1, LGMN, LEKR1, TEX9, MTMR6, LRCH1, SRD5A3, SND1, ABCA4, ZBTB41, CLCN4, NT5DC1, LRRTM3, TBC1D16, TARS3, ITLN1, ADGRF5, NEB, TTC39B, GRK5, ANKRD26, CHST8, KCNQ5, YAE1, PALMD, PANK2, ATP8B1, BORA, HECW2, STIM1, NLN, MTMR4, MOSPD2, RNLS, NME7, CDK14, OTUD4, RELT, PCOLCE2, ITK, SLC4A10, PHRF1, LBP, COL11A1, NR0B1, GSTM1, TMEM132C, CLEC2A, HTATIP2, TMEM225, DSG3, DNAAF9, PDZD2, WASF3, C9, MOG, UCP3, XRRA1, UBR1, CLEC1A, TK1, NELL1, PENK, NCAM1, NUDT3, SART1, DENND10, MNS1, USH1C, HFM1, DOCK4, SNX21, CCDC13, PRRC2C, PIP5K1B, FAM184B, SLC2A9, MAGOHB, LGR4, CTRB1, FMNL2, RARRES1, NCAM2, HIBADH, FBXL4, FRMD5, TICAM1, TRAM2, MRPL17, CCDC191, LHFPL4, CAGE1, MSH3, MIPEP, TBCK, FOSL1, MRPL33, ZRANB1, SPPL2A, FATE1, COL6A2, TACR1, TNNT1, C1D, ATP8B4, VAV3, ZC3H12C, USH2A, LYN, SLC24A4, MSMB, RAI14, PTPRM, GPD2, CTRC, AMPD3, SDR16C5, HDAC3, MAPKBP1, DMD, XYLT1, VASP, WASHC5, OR10A5, FASTKD3, FHL3, TESC, PPP1R35, MEPCE, PRKCB, COL14A1, EEF2K, PLEKHA5, EXO1, C1orf116, DCST1, RASGRF1, TEX10, VTI1A, GALNT6, ZBTB7B, COX5A, SLC1A1, H1-4, IGDCC3, GRAP, BEX3, PGD, ARPC1B, VPS13A, B4GALT6, NLRC4, EMCN, CPZ, PDE1C, TMEM165, FAM194C, IPO4, USPL1, CAMK4, UBXN4, TMEM132B, PILRA, RSU1, ZDHHC6, ZMYM4, SH3RF2, PLA2G3, MYOD1, NDUFA8, KHDRBS2, RAB21, GPHA2, ADAT1, TTLL5, APC, ABTB3, H2AC12, ZNF317, NFKB1, SPTA1, PITX1, AP1B1, PARL, CRYBG1, DST, MEIOB, CDHR5, DMRT1, CCDC102B, ADAR, PRKAA2, DENND2A, MTSS2, CISD3, NFAT5, H2BC12, PCDH15, KRT26, RGR, CYB561, RBAK, SPIDR, TMEM100, ARHGEF17, ADRM1, ABTB2, MMP16, SGSH, KANK1, CDKAL1, DRD5, DNAJC11, GCNT1, UTRN, FYB2, CHRNB2, PDE2A, SPRED2, NMD3, SGK1, OR10Z1, TAF11, UGGT1, ASPM, ACAD10, L3HYPDH, PRPF40A, CSMD1, CD101, SEC62, ADTRP, OVOL1, TXNRD3, AGPS, ANKS1A, CLEC2B, CNTNAP4, ITPR2, ZSCAN31, FBXO6, WDR83OS, PTH2R, GHRH, RIN3, UBTD2, CAPN2, TCEA1, OCIAD2, NFX1, WNT9B, TGM7, ZNF33A, SPATA13, ASB5, CSPG4, REPIN1, RIOK1, DLG5, FHOD3, CD200R1, GRM3, PGP, OR52B2, DERA, SALL4, TENM4, ZNF18, GPC6, SUCLG1, ABCA3, P4HA3, TBL1XR1, DDX18, PIGR, C2orf80, PLPP3, AFAP1L2, NUDT12, CELF2, CCDC88C, STK10, UBE2C, FAABTP, MAP3K3, ZNRF4, KRT15, RDX, CFH, LVRN, KIAA0825, ANGPT1, HNF4A, RPS4X, KCNT2, SETMAR, MCTP1, CCNG1, PNPO, ADAMTS4, ECI1, DYM, LINGO1, HTT, MOCS2, SIK3, RPL12, ANP32B, SIM1, CNOT1, KIF2C, UBR7, TLL2, PAPSS1, ZBTB11, DEGS2, SLC2A12, IRAK3, RPN2, EMC2, CLRN3, DIS3, APOC4, MYO18A, MEIS1, DSE, FITM2, SPATA6L, HABP2, ZNF530, SERPINA10, UBIAD1, TCP11, P2RX5, MTUS1, GALNT18, TMEM212, PIWIL4, RXFP2, OR10R2, MBOAT1, GOLIM4, EEF1G, HMMR, SETDB2, ARHGEF11, RNF113A, SLCO2B1, CLPB, ENSA, BICC1, SFXN4, CCN1, BTG4, FGFR1OP2, PPME1, CLYBL, NPBWR1, TPR, FAXC, H2AC11, LEF1, SPTLC3, MITF, JDP2, ELP3, POLR1A, FANCE, LATS1, DROSHA, LIMK2, ODAD1, TIPARP, YBX2, GOT1L1, NSF, PGBD1, DGKI, CEP192, SETD7, SNX31, KRT35, NHLRC2, KCNC2, RIOK2, ZNF215, GHRHR, INVS, BAZ1A, UBFD1, POLR3A, NEK6, KIF18A, PREX2, DACH1, DMTF1, MRAP2, FGF19, BTBD3, ANO3, C16orf95, NXPE2, ELAPOR2, RNF24, EMB, DTNA, MGLL, RALGAPA1, HHAT, STRIP2, SLC22A13, DNAH5, ACSS2, TACO1, CAP2, TEX13A, MIS18A, BAG1, ID4, SGIP1, RELL1, SF3A3, METTL16, TMEM268, ERBB4, RNF145, CFAP52, METAP1, SNRK, NSUN4, RPS6KL1, LAMTOR1, FRMD6, MTOR, SYK, TMEM128, B4GALT3, TRIB2, ZNF175, PDLIM1, URAD, ASCL3, DCDC1, SMPD1, PTPRQ, PAQR6, FLT1, MAP1A, EPHB4, SELENOS, ATP8A2, FN1, AGXT2, DNAJC21, SELP, RPUSD3, ELOVL5, PROX2, CFAP300, CCKBR, ADGB, KDM4B, NRAP, PTPRS, ADA2, GCFC2, DNAH12, PAAF1, SYNGR2, ZNF346, BLM, TMED9, CDH4, SDHAF4, RUNDC3B, CPOX, EPS15L1, NSUN3, MIF, HOATZ, CASP6, WDR7, DNTTIP1, TACR3, SPMIP4, DRC11, LRP1B, CD1D, XRCC4, KLHL5, LTBP1, GRID2, OPCML, WDR70, SLC7A5, TIA1, GK, SRGAP1, SLC46A2, SEC11A, PGM1, ARHGEF4, PLCB1, VWA8, SCAPER, FGFR4, PTPRD, IFIT5, CORIN, SPATA24, OTOP1, MMAB, RSPH14, MYO5C, MSR1, NELL2, CSDE1, TPM3, CPQ, ZP3, RPGRIP1, ZNF12, UBAP2L, LRRK2, CEP112, STK33, SYNGR4, MAD1L1, PLA2G4A, TP53BP1, TTLL9, PKP4, PTGFRN, HERC3, ADGRD1, PPA1, GARIN1A, IL13, PRRC2A, LRRC75A, CDH13, LRRC32, MCC, IL38, RTRAF, SIL1, MCUB, ZCCHC14, DNAJB13, HID1, SPRY2, MTRR, DNAAF3, NDST3, MTBP, SCAMP2, L3MBTL1, IDH3A, MYLK, ABCA6, NDUFAB1, ADH5, WDR1, CWF19L2, ZNF322, SLC9A9, ROR2, SCAMP3, PALB2, CFTR, TMOD3, SLC6A2, PAK1, ARAP2, MRC1, MESP1, EFHC1, GJA4, RPL7A, SDAD1, GRPR, STEAP2, BCL11A, SERGEF, DLG2, RITA1, PRCC, PCSK5, HNRNPCL1, PSMA2, NLRP14, KRT8, DPP9, FRMPD3, TMCC1, PDSS1, KCNH8, ANKLE2, BLTP3B, DGKG, TSEN2, NOS1AP, NCBP3, RARRES2, SMG1, AQP3, ZNF862, NLRP1, CCDC171, BTN3A3, MRPL19, COL22A1, MARCHF4, PWP1, SETD6, GPM6A, CEP152, ITFG1, PATZ1, OPA1, ZBTB16, IDE, RHOF, DYNC2I1, KLHL38, CLDN14, FAM107A, TRIM13, SLC27A2, GSS, MESP2, TIAL1, ADH4, ZNF521, CYLC2, RSL1D1, ARHGDIB, TACC1, FAM3D, PLA2G4B, HDAC8, MTMR14, RIBC2, CATSPERB, LCORL, LRRC59, PSD4, NAT10, SNX29, NHSL1, MEDAG, SNX5, CNGA4, CAMKMT, OSBP, B3GLCT, AKR1A1, UST, COG6, CYTH1, CYP2C19, SLC9B2, MYF5, ABT1, LDHB, INSRR, FBXL13, CAB39L, IGSF9B, TRPM3, RBM25, SLC30A6, HASPIN, FBXL17, ULK2, FBXW11, PAF1, NFKBIA, CARD10, WDR87, ARIH2, KIF13A, IFT140, COL21A1, FYCO1, UPB1, PMF1, SUSD4, EPB41L5, UGT2A1, LRRC51, OR51L1, ARSJ, PDCL2, OPRK1, PEAK1, PLAG1, HAVCR1, INPP5B, P2RY6, BANK1, EMP3, ARMH1, ITGAE, SP2, IL36G, CDHR1, TGM3, KLHL21, TOMT, ADGRG6, TIMCC, NUDT17, CCDC59, PLEKHA7, BCAM, ZIC4, UCP2, LIMCH1, OVCH2, TFB2M, BAIAP2, TMEM185B, ADAMTS16, AKAP6, DNAI4, KCNH1, KIAA1210, ARHGEF26, OXR1, CR1, COL26A1, ESR2, XKR4, ALPK2, CUL2, PLCB4, MCM3AP, USP43, MEAK7, RAB2B, SYNE3, SLC44A4, YOD1, TERB1, RUNX1, PDAP1, TEX14, SCEL, TANK, SLC5A1, RAD23B, APBB1IP, VSIG1, GUCY1B1, SLC12A1, RILPL2, OR10A4, ZNF81, TNNI3K, ZAN, TLR5, QRSL1, RASGEF1C, ABCA12, TPH1, CAV3, LGI4, PLCXD3, KRT10, TOX4, RELN, DCC, CELA1, BRMS1L, BICD2, VCAN, QPRT, SHF, KATNA1, ITGA10, KRT28, ARL6IP6, ADA, SOS1, PTPRA, LEO1, NTRK1, APOC2, ISX, DSG1, NUP37, BPNT2, GRM8, KIF14, STPG4, PPP2R5B, AGBL4, DFFA, NDFIP2, COL23A1, NARS1, C11orf16, CHST13, KLHL3, CCSER2, AFG1L, NALCN, ABCB5, PRG4, SLC35F2, AGBL3, TMEM120B, BPTF, KMT5A, DLST, TFAP2A, KIAA1755, PTPN14, PLCE1, TSPAN3, POP4, WDR73, ABCA1, STAM2, FILIP1L, RGS12, PDZRN3, GARS1, IRAG1, EHBP1, SNX6, CSF1, ACSL3, ZCWPW1, ZPLD1, DENND2B, USP11, DMRT3, POLI, CHST9, SLC39A12, SNX19, OSBPL1A, DSTN, SCT, INSM2, TMC6, AIF1, STK38L, AMBN, CASP7, MRC2, ACSM1, EXOC4, CUL5, USF3, E4F1, TADA3, RGS3, NOL6, EFEMP1, PPM1J, KLHL8, TTR, MBLAC2, HSPB8, DYRK1A, FXYD1, SPTLC1, NAALADL2, SLC4A8, SOCS3, RIC3, PRKD1, SPMIP3, ATXN10, AGBL1, MED29, TSHZ2, ESR1, OXT, MAEA, SLC43A3, TDRD10, TYR, RGS20, LAMA5, VWA2, VPS45, HMCN2, RAD54B, BCCIP, TAF3, FXYD5, AFMID, RBM4, TSKU, IL23R, CEP170, VPS13D, SPATA7, RCBTB1, RAB3GAP2, ASNSD1, ALK, NKAIN3, LOXL4, PRDX1, ACVR1C, METTL15, PSME2, UBE4B, GRIK5, FBN1, ARHGAP20, CFC1, BLZF1, AGO3, RNF185, CWC27, DHX32, OR52P1, BMAL1, CHL1, PRKCI, RBBP6, LHPP, LCT, TAFA3, IL1RAPL1, TPX2, TLE3, ZNF423, CRADD, CCSER1, RAD51B, WIPF3, TADA1, TREM1, CCDC54, COL8A1, AQP1, CCDC39, SPOPL, SLC25A33, PTPRH, RAB36, RPL27A, ACTN4, ZMYND11, REC8, MOCOS, ERCC6L, POLR3C, MAP3K8, HCN1, IL4, ARRDC3, ZPBP, ATP9A, SAMD4B, MRPL32, TOMM40, ALG5, P2RY2, PPFIBP2, LARP6, OXTR, CCDC181, COLGALT2, CWC22, ACTR3, CYLD, CDHR2, KCNK10, ARL2BP, FRMD4B, DAW1, GNA14, PDGFRB, EFHD2, MOV10, MTFR1, FRMD3, OSBPL9, CHD8, LRIT2, OR2AG1, SYNJ1, ST6GALNAC5, CD180, DNAAF11, MRPL13, IL2, TMEM232, LRPPRC, ARRB1, KCNMB2, PTPN13, CABS1, RALGAPB, DIAPH2, SNCAIP, ABCC4, SKOR1, NUBPL, APOE, PDZRN4, SPATA4, PRR5L, GPAT3, FEM1A, REPS2, SENP7, PLXNA2, OPRM1, COL24A1, INPP5F, LHX8, SLC22A14, NYAP2, ZNF135, C2CD3, MYNN, TPH2, MFSD2A, OR4N2, TTF2, RPLP1, NCKAP5, CCR9, PIK3IP1, RPS25, ERP27, BEST4, GCC2, HMGN4, ACOT12, SCG3, COG4, LSM14A, SLC16A12, ZNF500, ADAM15, AKAP7, CRYBG3, MORN5, USP45, LMO1, PIP4P2, LALBA, DPYD, EMSY, GARRE1, METTL25, ZSWIM8, MAPKAP1, ANKRD22, ITPK1, ZNF792, HAND1, MLST8, DESI2, VAC14, NDUFA5, ANKRD44, KARS1, SHPRH, GUCY1A2, ADGRF4, MAD2L2, ZCCHC9, TRPM6, AIG1, KALRN, NKX2-8, LRRC41, OR8B3, NCK1, ARHGEF28, CRHR2, KMT5B, OXSR1, EIF3K, CLEC12A, OR2D3, DLC1, BTN1A1, GPR6, CHRAC1, SLC30A1, NUMA1, DDX10, ATP6V1G1, KLF15, EVL, ANKS1B, UPF1, MARCHF1, DLGAP1, HRH2, ZCCHC7, FLT3, DTWD1, AJAP1, GALK2, AKIP1, DCAF6, GJB3, SERPINB12, KCNK2, SCN8A, SPMIP6, SNX30, EFCAB7, RELCH, CFAP299, BAHCC1, RBM19, ZNF134, GLDN, BRICD5, CACNB4, POGZ, TBX20, PAQR9, DOCK2, UBR3, ENTREP3, CLOCK, ETFB, ECM2, DNAH17, TAC1, NALF1, HDC, TNNC2, KLF5, SOX6, RP1, EML1, NLRP3, WDPCP, ANO10, RIMBP2, KLRF2, GNB5, DOCK3, STRC, SCUBE2, RAP1B, CHN2, TRAPPC3L, ERG, VSIG10L, DNAH6, AAGAB, ARRDC5, FDX1, CAPN8, RB1CC1, JAG1, CMPK1, USP21, KRTAP27-1, DCHS1, AGR2, GRM1, DCST2, SPN, RIF1, ANKRD35, KCNJ15, STX8, RABGAP1L, FSTL5, SEPTIN4, SEL1L3, TRUB1, ACER3, ATP5MF, JPH2, AADAC, PGM2L1, TMPRSS11A, PCDH11X, ANKRD55, COX8C, CTIF, LUZP2, BGLAP, ARHGAP42, FIBIN, ACTRT3, SLC44A5, ARHGAP15, ZFYVE16, GTF2IRD1, SKAP2, MVK, PPP2R3A, DNAH3, EPM2A, EMC9, TICRR, THAP3, PLEKHG2, MLH1, CDC42BPA, PTCD1, TMEM131, RPL7, PIK3C2G, KCNQ3, PLCH1, RAB8B, FRAS1, CYB5R3, NID2, SALL2, FREM1, ARHGAP26, CUX2, NCR3, GABBR1, KLF12, LIN28B, TET2, NSMCE2, PDE7A, RAB18, DYNC1LI2, POLD3, DCLRE1A, NDUFV2, MAPK6, TNKS, NNT, LIPM, CITED1, DSCAML1, MRPL27, RABGEF1, ZRANB3, CYCS, NHLRC1, STARD10, SERPINA6, ZFP42, IMPG2, ITGA8, EME1, CCDC198, LYAR, CARD14, UROS, ZMAT1, PRKG1, BTBD7, FSIP2, EDIL3, AP3B1, ALOX5AP, CHD1L, TPMT, SUPT20H, GPR83, KAZN, NOL11, AMPH, KCNN3, MAPT, CEP68, MRPS26, FBXO31, LMO7, DAAM1, HHIPL2, GALNT10, CATSPERE, PLEKHA8, ARID1B, ASNS, TMEM150C, ZNF438, SYT9, CFAP276, WDHD1, PRICKLE2, INTS4, ADGRB2, BRAP, SEMA3E, TM7SF3, CHD7, PIK3R1, LIPC, TM9SF1, ATG10, ZFP36, CFAP251, PPEF1, DTX2, ACE, KCNH7, ADAM30, VIPR2, CDK17, ZNF644, ZBTB49, XYLT2, LAMA2, FAM227B, CEP55, CLDN17, IL36RN, UBE2Q1, BCAS3, ELAPOR1, FBLN7, ANO5, FOLR1, GOLGA3, DNAH11, GRXCR2, SEPTIN12, CALHM4, MEGF6, SNX7, R3HCC1L, ADGRV1, DNAH9, PPP4R4, MOS, CHMP4A, TMEM79, NOD2, HCN3, TMEM143, PROS1, SNX8, CHRM3, PCGF2, RNF216, RTN4IP1, BCAR1, GRIA2, ST8SIA1, TMEM68, FCHSD2, SMAD2, DSG2, DNTT, CERKL, RPL21, DALRD3, TTC23L, MIER2, KDM1B, ACBD5, MFHAS1, ERC2, LTV1, TFCP2L1, MRE11, DIS3L, MROH8, MAST4, VPS41, TEAD3, OSBPL2, LPP, TSBP1, DIAPH1, VIP, PCTP, EXOSC8, RIOX2, MAN2A1, LIM2, FERMT2, TSSK4, SLC28A2, SYNE2, GUCD1, CLPTM1, DENND5B, F13B, PKIG, PFKFB2, CDH11, TENM2, ZDHHC21, ERCC5, DYNLT5, DDHD1, CYB5R4, SIKE1, CAMTA1, BTBD9, MUC19, EIF1, MTPAP, IZUMO1R, PTGFR, PIAS3, ARL5A, UBE3B, TTN, OTOP3, AGL, ITGB3, AVP, PIBF1, MED12L, PHF11, PLEKHG7, SYT1, HAPLN1, DNAJC13, HNRNPA3, HSDL2, IFIH1, TRIM58, ACYP2, SMC1B, SLC5A12, SUPV3L1, MB21D2, FKBP15, DRAP1, OR10G4, CRAMP1, TM2D3, CFAP100, CDC27, FAM219A, MYOZ2, GPR12, CATSPER2, TEX36, COL25A1, MYLK2, TRMT10C, AUTS2, SHISA2, MEF2A, ZFC3H1, DNAH7, DCAF1, KIF26B, BCR, POC1B, CDK19, FGD5, ARHGEF12, GRID1, ABCA9, LRRC56, SCN11A, CTNNA2, ENPP2, OR10G9, PAM, MTMR9, OTOG, SRPK1, CHD2, SF3B3, ABL2, TNNI3, DENND6A, MCL1, AQP7, WDR6, RNF121, STARD6, MLLT10, MTUS2, MYLK3, RNF31, BTAF1, DAB2IP, LPCAT2, MEF2C, GLI3, CNTNAP5, MLF1, SPINK4, EARS2, SORCS1, LMO2, CNTN6, ELP4, ITGBL1, LHFPL6, CCS, ITGA9, CEP162, SYNPO2, BANP, ZNF551, UHRF1, PCMTD1, ZFP64, NPAS3, TMEM266, MYZAP, VRK1, PAX6, PITHD1, BOD1L1, TNFRSF19, CACNA1E, C19orf84, CUBN, TSPAN13, OLFML1, MTMR2, TNRC6C, CFHR5, LYSMD2, PAWR, POC5, EEPD1
Column: 12864_2025_11541_MOESM1_ESM.xlsx-Supplementary_Table_S14-Unnamed_4

Paper: PMC11987376 (part 4 of 8)
